Source: Rummagene, which extracts columns of genes from supplementary tables. Genes are given as human symbols even where the study used another organism, and not in the table's order.

Genes (71): ADA, ARTN, AXIN1, CCL11, CCL13, CCL19, CCL2, CCL20, CCL23, CCL25, CCL28, CCL4, CCL7, CCL8, CD244, CD274, CD40, CD5, CD6, CDCP1, CSF1, CST5, CX3CL1, CXCL1, CXCL10, CXCL11, CXCL5, CXCL6, CXCL9, DNER, FGF19, HGF, IFNG, IL10, IL10RA, IL10RB, IL13, IL17A, IL17C, IL18, IL1A, IL2, IL20RA, IL22RA1, IL2RB, IL4, IL5, IL6, IL7, KITLG, LIF, LIFR, LTA, MMP10, NGF, NRTN, NTF3, OSM, S100A12, SIRT2, SLAMF1, SULT1A1, TGFA, TNF, TNFRSF11B, TNFRSF9, TNFSF10, TNFSF11, TNFSF12, TNFSF14, TSLP
Column: 12672_2025_1980_MOESM3_ESM.xlsx-Sheet1-Unnamed_14

Paper: PMC11842667
